Paper: PMC11846825
Source: Rummagene, which extracts columns of genes from supplementary tables. Genes are given as human symbols even where the study used another organism, and not in the table's order.

Column: 12672_2025_1870_MOESM1_ESM.xlsx-Appendix_Table_S1-Gene_Symbol_Efferocytosis_Related_Genes
Genes (51): KNG1 NLRP3 ADAM9 CD300LF MPO SCARB1 WDFY3 S1PR5 DYNLT1 PLAUR TIMD4 ABCA1 HMGB1 ABCG1 PPARG ITGB3 CD274 GAS6 ITGAV NCF1 APOE ITGB5 IL33 RAB17 FN1 TYRO3 SERPINA1 MERTK TREM2 EDIL3 ABCC11 PLCG1 IGF2R SIRT1 PLG PHACTR1 ANXA1 GABARAP FPR2 TGM2 CD14 SCARF1 CD47 HAVCR1 RHOA VTN SIRT6 CALR MSR1 AXL PROS1
